Paper: PMC10048611
Gene lists read by software from the paper's tables and supplementary files (Rummagene). Names were converted to human gene symbols, whatever the organism studied; row order is not kept.

Column: genes-14-00721.nxml--Gene
Caption: relatively low prevalence of variants, we performed an internal validation study involving 677 participants. **Table 5**  Univariable analysis of SNPs associated with HLDL versus LLDLAPOBNonsynonymous SNVLDLRAP1CTCCELSR2Frameshift deletionLPAMAF1NYNRINNon-frameshift deletionOSBPL7TSPATC1PARP10PCSK9LDLR
Genes (5): CELSR2 NYNRIN MAF1 OSBPL7 PARP10
